Gene lists read by software from the paper's tables and supplementary files (Rummagene). Names were converted to human gene symbols, whatever the organism studied; row order is not kept.

Genes (973): AAAS, AARS1, ABAT, ABCA1, ABCC8, ABHD14B, ACACA, ACADVL, ACAT2, ACE, ACIN1, ACP1, ACTB, ACTG1, ACTN1, ACTN3, ACTR3, ADCY10, ADCY8, ADH6, ADIPOQ, ADIPOR1, ADIPOR2, ADM, ADPGK, ADRB2, ADRB3, AFG3L2, AFM, AGER, AGPAT2, AGPAT3, AGT, AGTR1, AIRE, AKR1B1, AKT1, AKT2, ALB, ALDOA, ALDOB, ALDOC, ALOX12, ALOX5, ANGPTL3, ANGPTL4, ANGPTL5, ANGPTL8, ANXA2, ANXA5, ANXA6, AOC3, APC, APEX1, APLN, APLNR, APOA1, APOA5, APOB, APOC1, APOC3, APOE, APP, APPL1, AQR, AR, ARHGAP1, ARK2C, ARNT, ASAH1, ASS1, ATAD3A, ATF6, ATG7, ATIC, ATM, ATP1A2, ATP5F1A, ATP5F1E, ATP6AP2, ATP9A, AURKA, AVP, B4GALT7, BAD, BAIAP2L1, BBC3, BCHE, BCKDHB, BCL2, BCR, BDNF, BGLAP, BIRC5, BLK, BMP2, BMP4, BPGM, BRAT1, BRS3, BSG, BTBD10, BZW2, C1QTNF12, C3, C3orf52, C9orf72, CA8, CAAP1, CACNA1D, CALCA, CALCOCO1, CAMK2G, CAMKK2, CANX, CAPN10, CAV3, CBS, CCDC88C, CCK, CCL2, CCN2, CCNA1, CCND1, CCR5, CCT2, CCT3, CCT4, CCT6A, CCT7, CD160, CD2, CD274, CD276, CD28, CD36, CD40LG, CD44, CD79A, CD80, CDH23, CDK4, CDK5R1, CDKAL1, CDKN2A, CDKN2B, CDKN3, CEBPA, CEL, CELA2A, CERS1, CETP, CFAP46, CFTR, CGA, CHDH, CHGA, CHI3L1, CHST12, CIB1, CISD2, CKAP4, CLCF1, CLN3, CLN5, CLN6, CLN8, CLTC, CLTCL1, CLU, CNDP1, CNR1, COL1A1, COL4A3, CORT, CP, CPPED1, CPT1A, CPT1B, CPXM1, CREB1, CRH, CRKL, CRP, CRY1, CS, CSN1S1, CSPP1, CSTB, CTNNB1, CTPS1, CTSB, CTSD, CTSF, CUL2, CUL4A, CUL4B, CX3CL1, CX3CR1, CYCS, CYGB, CYP19A1, CYP7A1, CYP8B1, DAB2IP, DCXR, DDB1, DDB2, DDC, DDX3X, DDX46, DDX5, DGAT1, DHDH, DHX9, DIAPH1, DIO2, DMD, DNAH2, DNAJA1, DNAJC3, DNAJC5, DNAJC6, DNM1L, DNMT3L, DPP4, DPY19L4, DRD2, DRD4, DST, DUSP12, DYNC1H1, E2F3, ECD, ECHDC3, ECM1, EDARADD, EDN1, EEF1G, EEF2, EGF, EGFR, EIF2AK3, EIF3A, EIF3E, EIF4A2, EIF4B, ELOC, EMSY, ENO1, ENO2, ENO3, ENO4, ENPP1, EP300, EPAS1, EPHA7, EPM2A, EPO, EPRS1, ERN1, ERO1A, ESR1, ESR2, ESRRA, ETS1, EXOC3L4, FABP1, FABP2, FABP3, FABP4, FASN, FBL, FBLN1, FBN1, FBP1, FBP2, FBXL7, FBXO32, FBXW7, FCGR2B, FECH, FFAR4, FGD2, FGF21, FGFR4, FLVCR1, FNDC5, FOS, FOSL1, FOXA2, FOXK1, FOXK2, FOXM1, FOXO1, FOXO3, FOXO6, FOXP3, FSHR, FSTL1, FTO, FUT3, FXN, G3BP1, G6PC1, G6PC2, G6PC3, G6PD, GAL, GALE, GANAB, GAPDH, GAPDHS, GARS1, GAST, GATA4, GATA6, GATD3, GCG, GCGR, GCK, GCKR, GCNT4, GDF15, GDI2, GDPD5, GFAP, GFPT1, GGT1, GH1, GHR, GHRH, GHRL, GHSR, GIP, GIPR, GK, GLIS3, GLO1, GLP1R, GLS, GLUD1, GMPPA, GNAS, GNB1, GNB3, GNPDA1, GNPDA2, GNPNAT1, GOSR2, GPBAR1, GPC3, GPCPD1, GPI, GPT, GPX4, GRB10, GREM1, GRM3, GRN, GRWD1, GSK3A, GSK3B, GSTP1, GTF2F2, GTF2I, GYG1, GYG2, GYS1, H2BC8, H6PD, HADH, HADHB, HAT1, HAVCR2, HBA1, HBEGF, HBG2, HCRT, HDAC2, HHEX, HIF1A, HIVEP2, HK1, HK2, HK3, HKDC1, HMCN1, HMGCR, HMGCS1, HNF1A, HNF1B, HNF4A, HNRNPA1, HNRNPF, HP, HRAS, HSD11B1, HSP90AA1, HSP90B1, HSPA1A, HSPA1L, HSPA4, HSPA5, HSPA8, HSPA9, HSPD1, HTT, HYOU1, IAPP, ICAM1, ICOSLG, IDE, IDH1, IER3IP1, IFNA2, IFNG, IGF1, IGF1R, IGF2, IGF2BP2, IGFBP1, IGFBP2, IGFBP3, IKBKB, IKBKE, IL10, IL13, IL13RA1, IL1B, IL6, INHBA, INPP5A, INPP5J, INS, INS-IGF2, INSIG2, INSR, IPO4, IPO7, IPO9, IQCH, IRS1, IRS2, ITGB3, ITGB3BP, ITLN1, ITPR2, JAKMIP3, JAZF1, JUN, KARS1, KAT2A, KAT6B, KAT8, KCND3, KCNH6, KCNJ11, KCNJ5, KCNN4, KCNQ1, KCTD7, KDM4B, KDM6A, KDM8, KL, KLF11, KLHL35, KLK10, KMT2D, KPNA1, KPNB1, KRAS, KRT18, KRT7, KRT8, LAMTOR5, LCN2, LDHA, LDHB, LEP, LEPR, LETM1, LGALS1, LGALS3, LIN28A, LIPC, LIPE, LMNA, LOC124900374, LOC124905977, LOXL2, LPIN1, LPIN2, LPL, LPO, LRBA, LRIG3, LRP5, LRP6, LRPPRC, LRRC8A, MACC1, MADD, MAF, MAFG, MAP2K1, MAP6, MAPK1, MAPK10, MAPK14, MAPK8, MAPT, MBOAT4, MC4R, MCL1, MCM7, ME1, MEN1, METTL5, MFF, MFSD8, MIEF2, MLX, MLXIPL, MLYCD, MNX1, MOGAT2, MOK, MORC2, MPV17, MSI2, MSN, MST1R, MT-CO2, MT-CYB, MTNR1B, MTOR, MTTP, MYBL2, MYC, MYO18A, MYO1D, MYOM1, NAGA, NAMPT, NAP1L1, NAP1L4, NAV3, NCBP1, NCOA2, NCOA3, NDC1, NEUROD1, NEUROD2, NEUROG3, NFATC1, NFATC2, NFE2L2, NFKB1, NHLRC1, NISCH, NKX2-2, NKX6-2, NLRP3, NLRX1, NME2, NOS2, NOS3, NPAS2, NPM1, NPPB, NPY, NR1D2, NR1H2, NR1H3, NR1H4, NR1I2, NR1I3, NR3C1, NR3C2, NR4A1, NR4A3, NR5A2, NSD2, NT5C1B, NTM, NUCLEOLIN, NUP107, NUP133, NUP153, NUP155, NUP160, NUP188, NUP205, NUP210, NUP214, NUP35, NUP37, NUP42, NUP43, NUP50, NUP54, NUP58, NUP62, NUP85, NUP88, NUP93, NUP98, OAT, OGA, OGDH, OGT, OLA1, ONECUT1, OPRM1, OR2A25, OR2F1, OR4M1, OR6B1, OSR1, OXCT1, OXTR, P2RX7, PABPC1, PAOX, PAPPA2, PARP1, PAX4, PAX6, PBX1, PC, PCBD1, PCBP2, PCK1, PCK2, PCSK1, PCSK5, PCSK9, PDHA1, PDHB, PDHX, PDIA3, PDIA6, PDK1, PDK3, PDK4, PDP1, PDPK1, PDX1, PDXK, PEA15, PFAS, PFKFB1, PFKFB2, PFKFB3, PFKFB4, PFKL, PFKM, PFKP, PGAM1, PGAM2, PGD, PGK1, PGK2, PGM1, PGM2L1, PGP, PHACTR1, PHB1, PHGDH, PHOX2B, PIK3CA, PIK3CB, PIK3CD, PIK3CG, PIK3R1, PIN1, PINK1, PKLR, PKM, PKN2, PLA2G7, PLAGL1, PLCB3, PLEK, PLG, PLIN1, PLK4, PLOD2, PMM2, PMPCA, PNPLA3, POLG, POM121, POMC, PON1, POR, POSTN, PPARA, PPARD, PPARG, PPARGC1A, PPARGC1B, PPP1R15B, PPP1R1B, PPP1R3A, PPP2CA, PPP2CB, PPP2R1A, PPP2R1B, PPP2R5D, PPP4R3A, PPT1, PRICKLE1, PRICKLE2, PRKAA1, PRKAA2, PRKACA, PRKACB, PRKACG, PRKAG3, PRKAR1A, PRKAR1B, PRKAR2A, PRKAR2B, PRKCB, PRKN, PRL, PROM1, PROX1, PSEN1, PSEN2, PSMC1, PSMD2, PSMD7, PTBP1, PTEN, PTF1A, PTH, PTK2, PTPMT1, PTPN1, PTPN2, PWP2, PYY, RAB14, RAE1, RAF1, RAMP1, RANBP2, RARRES2, RBFOX1, RBP4, RDX, RECK, RELA, REN, RETN, RFLNB, RFX6, RGN, RHEB, RNF11, RNF169, RNF183, RORA, RORC, RPL6, RPS3, RPS6, RPS6KA1, RPS6KB1, RPSA, RTCB, RTN4, RUNX2, RUVBL2, S100B, SAA1, SAGE1, SAMD9, SARS1, SAT1, SCARB2, SCD, SCN1A, SCO2, SDHB, SEC13, SEH1L, SELE, SELENOP, SELENOS, SENP2, SEPTIN7, SEPTIN9, SERPINA12, SERPINE1, SERPINH1, SERPINI1, SETD2, SFPQ, SGK1, SHBG, SHPK, SIK2, SIRT1, SIRT2, SIRT3, SIRT6, SKP2, SLC16A1, SLC16A4, SLC17A5, SLC18A2, SLC19A2, SLC22A1, SLC22A2, SLC29A3, SLC2A1, SLC2A2, SLC2A3, SLC2A4, SLC30A8, SLC37A1, SLC37A2, SLC37A4, SLC38A3, SLC39A14, SLC39A7, SLC3A1, SLC48A1, SLC5A1, SLC5A2, SLC6A3, SLC6A4, SMAD3, SMARCA2, SMARCA4, SNAI1, SOCS3, SOD1, SOD3, SORD, SOX2, SOX8, SP1, SPAG4, SPARC, SPHK1, SPINK1, SPP1, SQSTM1, SREBF1, SREBF2, SST, ST3GAL4, STAT1, STAT3, STAT5A, STC1, STIP1, STK11, STMN1, STX1A, SYT1, TALDO1, TARS1, TBC1D4, TBC1D8, TCF7L2, TET3, TF, TG, TGFA, TGFB1, TGFBI, TGM2, THOP1, THSD7A, TIGAR, TIGIT, TKT, TKTL1, TLN1, TLR2, TLR3, TLR8, TMEM108, TMEM114, TMX1, TNF, TNFRSF11B, TNFSF10, TOX, TP53, TP63, TPBG, TPI1, TPO, TPP1, TPR, TPT1, TRAF6, TRAPPC10, TREM2, TRIB3, TRIM24, TRIM25, TRIM32, TRIM35, TRIM9, TRMT10A, TRPM2, TSC1, TSPO, TTF2, TUBA1A, TUBA8, TUBB, TUBB2A, TUBB3, TUBB4A, TUBB4B, TUBB6, TUFM, TUG1, TWIST1, TXN, TXNIP, TXNRD1, TYMP, TYW1, UBA1, UBA2, UBE2F, UBE2I, UCP1, UCP2, UCP3, USF1, USP20, USP28, USP36, USP37, USP5, USP7, VAMP2, VCL, VCP, VDAC2, VEGFA, VHL, VIM, VPS35, VPS53, WARS1, WDR48, WFS1, WWOX, XBP1, XPO1, XPO5, XRCC5, XYLB, YAP1, YBX1, YTHDC1, ZFP57, ZFPM1, ZNF469, ZNF557
Column: 41598_2025_18337_MOESM2_ESM.xlsx-Sheet1-Supplementary_Table_S2_973_Glucose_Metabolism-Related_Genes_lists

Genes (822): A2M, AANAT, ABCB1, ABCB7, ACADS, ACE, ACHE, ACP3, ACYP2, ADA, ADCY1, ADCY10, ADCY8, ADCYAP1, ADGRB3, ADIPOQ, ADORA1, ADORA2A, ADRA1A, ADRA2B, ADRB1, ADRB2, ADSL, AGRP, AGT, AGTR1, AHCY, AHR, AK5, AKAP9, ALB, ALDH6A1, ALG10B, ALPK1, ALPP, AMY1A, ANKIB1, ANKRD44, ANP32A, ANP32E, ANXA1, APOA1, APOA4, APOB, APOE, APOH, APP, AQP2, ARHGAP15, ARHGEF5, ARMC10, ARNT, ARNT2, ARRB1, ASAP1, ASB1, ASMT, ASS1, ATF1, ATF2, ATF4, ATF5, ATG14, ATG7, ATOH7, ATR, AVP, AVPR1A, AZIN1, B2M, BARHL2, BAX, BDNF, BEST1, BGLAP, BHLHE40, BHLHE41, BICC1, BLK, BLNK, BLTP3A, BMAL1, BMAL2, BOLL, BRCA2, BRMS1, BRWD1, BTBD10, BTBD9, BTC, BTG1, BTNL2, BTRC, C1orf54, CA14, CACNA1B, CACNA1C, CAD, CALB1, CALCA, CARM1, CARTPT, CAT, CAVIN3, CBX3, CCAR2, CCDC81, CCK, CCKBR, CCS, CD248, CD36, CD8B2, CDK1, CDK4, CDKL5, CDKN1A, CDKN2A, CEBPA, CEBPB, CFAP65, CGA, CHD9, CHEK1, CHGA, CHKA, CHRM1, CHRNA4, CHRNB2, CIART, CIDEC, CIMIP2A, CIPC, CLCN6, CLDN4, CLDN5, CLN5, CLOCK, CNR1, CNTN2, COL1A2, COL6A1, COMT, COQ10B, CP, CPNE8, CPT1A, CRB2, CREB1, CREBBP, CREM, CRH, CRP, CRTC1, CRTC2, CRTC3, CRX, CRY1, CRY2, CSF2, CSF3, CSMD1, CSNK1A1, CSNK1A1L, CSNK1D, CSNK1E, CSNK2A1, CSNK2A2, CST3, CUL1, CXCL8, CYP11B1, CYP11B2, CYP19A1, CYP21A2, CYP2A6, CYP2C19, CYP2D6, CYP51A1, CYP7A1, DAZAP2, DBP, DBT, DCLK1, DDB1, DDC, DDX5, DENND1A, DENND2D, DHX9, DIO2, DMAP1, DNAJA1, DNAJC16, DNAJC2, DNM1L, DOK5, DPYD, DRD1, DRD2, DRD3, DRD4, DRG2, DUSP8, DYRK1A, DYRK1B, EDN1, EGFR, EGR1, EGR3, EIF1AD, EIF2AK3, EIF2B2, EIF4G2, ELF3, ELK1, ELOVL3, EP300, EPAS1, EPC2, EPHB1, EPO, EPX, ERC2, ERI1, ESR1, ESR2, ESRRB, ETAA1, ETV6, EXD3, EYA1, EZH2, F2, F3, F7, FAM167A, FAM185A, FANCE, FAS, FBN1, FBXL12, FBXL13, FBXL17, FBXL22, FBXL3, FBXL6, FBXL8, FBXO34, FBXW11, FBXW7, FCF1, FDFT1, FGA, FGF21, FGF23, FHIT, FKBP11, FKBP1B, FNDC5, FOS, FOXK1, FOXL1, FOXO1, FOXP1, FRMD8, G0S2, G6PD, GABBR1, GAL, GAPDH, GAST, GATA4, GATAD1, GCG, GCH1, GCK, GFPT1, GFRA1, GFRAL, GGT1, GH1, GHR, GHRH, GHRHR, GHRL, GLMP, GLO1, GMNN, GNA11, GNAO1, GNAQ, GNAS, GNB3, GNL3, GNRH1, GPR176, GPR50, GPT, GRIA2, GRK4, GRP, GSK3A, GSK3B, GSR, GSTM3, GSTP1, H1-5, H2BC15, HCRT, HCRTR1, HCRTR2, HDAC1, HDAC2, HDAC3, HEBP1, HELZ2, HERPUD1, HFE, HIF1A, HIKESHI, HK2, HLA-DMA, HLA-DQB1, HLF, HMGCR, HMOX1, HNF1B, HNF4A, HNRNPA1, HNRNPD, HNRNPU, HOMER1, HORMAD1, HP, HRH1, HS3ST2, HSPA1A, HSPA8, HSPD1, HSPE1, HTR1A, HTR2A, HTR2C, HTR3A, HTR5A, HTR6, HTR7, HUWE1, ID2, ID3, ID4, IDI1, IFNA1, IFNAR2, IFNG, IFT54, IGF1, IGF2, IGFBP1, IGFBP2, IGFBP3, IL13, IL15, IL1B, IL1RAPL1, IL3, IL4, IL6, IL7, ILRUN, IMMP2L, IMPDH2, INPP5D, INS, IRF4, ISG15, ITGB1, JUN, JUND, KAT2B, KAT5, KCNC2, KCND1, KCND2, KCNH7, KCNK18, KCNMA1, KCNQ1, KCNV1, KDM2A, KDM5A, KDM8, KLF10, KLF15, KLF9, KLK3, KMT2A, KMT5B, KRIT1, LCN2, LDLR, LEMD2, LEP, LEPR, LGR4, LIN52, LIPE, LOC124902694, LOC124904414, LOC128092250, LOXL3, LRRC17, LRRN3, LRWD1, MAGED1, MAGEL2, MANBA, MAOA, MAP7D1, MAPK1, MAPK10, MAPK3, MAPK8, MAPK9, MBD5, MC3R, MC4R, MDM2, MED1, MED9, MEF2C, MEF2D, MEIS1, METTL3, MFSD2A, MFSD2B, MIDEAS, MIF, MLH3, MLIP, MMP2, MMP9, MPPED2, MPRIP, MSRA, MT1F, MT3, MTA1, MTHFR, MTNR1A, MTNR1B, MTOR, MTREX, MTRF1L, MTTP, MUS81, MYBBP1A, MYC, MYF6, MYO15A, MYRIP, NAGLU, NALCN, NAMPT, NBL1, NCK2, NCKAP1, NCOA1, NCOA2, NCOA3, NCOA4, NCOA6, NCOR1, NDN, NDUFA9, NFASC, NFE2L2, NFIL3, NFILZ, NFKB1, NGF, NGFR, NKX2-1, NLGN1, NMD3, NMNAT1, NMS, NMU, NMUR1, NMUR2, NOCT, NOL4, NONO, NOS2, NOS3, NPAS2, NPL, NPPA, NPPB, NPPC, NPS, NPSR1, NPY, NPY1R, NPY2R, NPY5R, NR0B2, NR1D1, NR1D2, NR1H2, NR1H3, NR1I2, NR2F6, NR3C1, NR3C2, NRARP, NRG1, NRIP1, NTRK1, NTRK2, NTRK3, NTS, NUDT3, OGFR, OGT, OPCML, OPN3, OPN4, OPN5, OPRL1, OPRM1, OR2W1, OR4F16, OXT, P2RX7, PACS1, PARP1, PASD1, PATJ, PAX4, PCNX3, PDC, PDE1B, PDE4D, PDE6B, PDE8B, PDIA2, PEA15, PEMT, PENK, PER1, PER2, PER3, PEX1, PF4, PHACTR1, PHLPP1, PIAS1, PIGF, PIGK, PINX1, PIWIL2, PLAT, PLCB4, PLCL1, PML, PNKD, POLR2J3, POMC, PPARA, PPARG, PPARGC1A, PPBP, PPM1L, PPP1CA, PPP1CB, PPP1CC, PPP1R3B, PPP1R3C, PPP2CB, PPY, PRF1, PRKAA1, PRKAA2, PRKCD, PRKCG, PRKDC, PRKG1, PRKG2, PRKRIP1, PRL, PRMT5, PROK1, PROK2, PROKR1, PROKR2, PROX1, PRR14L, PRRT1, PRRT1B, PRRT2, PSEN1, PSEN2, PSMA4, PSPC1, PTCH1, PTEN, PTGDS, PTGR2, PTH, PTH2R, PTS, PURA, PYY, QKI, QTMAN, RACK1, RAI1, RARA, RASA4, RASA4B, RASD1, RASEF, RBM14, RBM4, RBM4B, RBPMS, RCE1, RELA, RELB, REN, RFT1, RFTN2, RFX4, RGS16, RGS8, RHO, RIN1, RNASE3, RNASEL, RNF103, RNF157, RNPC3, ROBO2, ROCK2, RORA, RORB, RORC, RPE65, RPL3, RPRD2, RPS27A, RPSA, RXRA, S100B, SACK1B, SAMD11, SART1, SCAMP2, SCGB1A1, SCN11A, SCN1A, SCN5A, SCN8A, SCN9A, SCT, SCYL1, SEC11C, SELE, SELP, SEM1, SERPINA12, SERPINA3, SERPINA6, SERPINA7, SERPINC1, SERPINE1, SERPINF2, SETX, SF3A3, SF3B1, SF3B2, SFMBT1, SFN, SFPQ, SFTPC, SFTPD, SHBG, SIAH2, SIK1, SIK3, SIN3A, SIRT1, SIRT6, SIX1, SIX2, SIX3, SKP1, SLC12A3, SLC25A17, SLC26A5, SLC39A12, SLC6A3, SLC6A4, SLC7A2, SLC7A3, SLC8A2, SLC9A3, SMARCD3, SMCR8, SMIM40, SNRPC, SOD1, SOX14, SPDEF, SPR, SPSB4, SPTSSB, SPTY2D1, SRD5A1, SREBF1, SRRD, SSH1, SSH3, SST, STAB1, STAR, STBD1, STK31, STX4, SUMO1, SUMO3, SUV39H1, SUV39H2, SYCP2, SYNCRIP, SYT10, TAB2, TAF11, TARDBP, TARS2, TBL1X, TBL1XR1, TCTA, TEF, TERT, TF, TFF2, TGS1, TH, THBD, THRAP3, TIMELESS, TIPIN, TKT, TMEM151A, TNF, TNFRSF11A, TNFRSF11B, TNRC6B, TOB1, TOP1, TOP2A, TOP3A, TP53, TPH1, TPH2, TPTEP2-CSNK1E, TRAT1, TREM2, TREX1, TRH, TRPV1, TRPV5, TRPV6, TRRAP, TSC22D3, TSPO, TUBB3, TWIST2, TXN, TYMS, UBA52, UBB, UBC, UBE2B, UBE3A, UBXN11, UCP3, UGP2, URGCP, USP2, USP46, USP7, USP9X, UTS2, UTS2R, VAMP3, VAPA, VCAM1, VEGFA, VEGFC, VIP, VIPR2, VRK2, WDCP, WDR5, XBP1, XKR6, YIF1A, YLPM1, YWHAZ, ZCCHC2, ZFHX3, ZFR, ZNF211, ZNF410, ZNF704, ZNF75D, ZNF76, ZNRD2
Column: 41598_2025_18337_MOESM3_ESM.xlsx-Sheet1-Supplementary_Table_S3_836_Circadian_Rhythm-Related_Genes_lists

Paper: PMC12475145
